Source: Rummagene, which extracts columns of genes from supplementary tables. Genes are given as human symbols even where the study used another organism, and not in the table's order.

Genes (732): TFF1 ECHDC2 ITPR3 PCARE CPEB1 TUSC3 MYT1L MRPS27 SH3RF3 SEMA6D GFRA2 LDB3 ATP2A3 TRPV2 LCMT1 ST18 ABCG4 NCMAP CHST2 CCDC3 KCNF1 DRD4 AGA BRINP1 WNT9A USH1G CRIP2 DNAJC1 MYOM1 ADAMTS14 MYL12A CRHR2 PLAT TPPP SMPDL3B RHOV ARSI APPL2 GNAT2 SAMD4A LEFTY2 PAPPA2 DLX2 SLC39A11 SARDH FXYD7 CHRNA9 DPYSL5 MELTF LITAF FAM151A GSN TAGLN2 WNK4 NOX5 EXTL1 RAB39A IGSF9 FAM163B POPDC3 LRIT2 TLX1 LRRC1 SH2D3A PRKCG FAM107A USP37 ELK3 NDRG1 PKDCC COL18A1 GLP2R UNC119 AKAP3 FBXO2 TCF4 CHRD NEUROG1 FGF18 FXYD1 KCNS3 RBPJ TRPC7 UBE2Q2 GUCA1B PROX1 CAPN2 BTBD2 TIAM2 TOR4A LMF1 FOXD4L1 FAM174B PCOLCE SUSD2 SOX6 SERPINF2 CNTNAP5 RP1L1 FGFBP3 MAPK4 BLOC1S5 USP18 CBR3 HPSE KLHL31 GDNF ACSL6 MMP14 GIP RS1 PITPNA C1QTNF1 BCKDK RGMA LGI4 ICA1 JAG1 GALNTL6 ZDHHC23 RGS6 STON1-GTF2A1L HSPB8 SBK2 TBC1D2 DGKI CGNL1 IRF5 CAVIN2 RHBDF1 INSM2 APOE GFPT2 TMEM121 SGSM1 CHRNA1 DLG5 SYPL2 TBC1D14 TMEM229B MYCL CPEB4 KCNJ6 COXFA4L2 SHISA2 S100A1 TMEM74B MDH1B FRMPD2 F5 SYNGR4 IRAG1 TMCC3 JARID2 MYL4 MYRF PROM1 ZAP70 B3GNT4 FRAS1 C6orf132 PPEF2 LMOD2 SLC13A2 QRFPR DKK3 LACTBL1 PLK2 P2RX1 NEURL1 VMP1 CHST1 SGK1 PABPN1L ELAVL3 KLHL32 DSP PYGM TMEM158 KEL RNF152 PHLDB2 SLC37A1 ARSF AMPD3 ERG TMEM37 UROC1 LGALS9C ANGPTL4 ARHGEF40 ZBTB7C UNC5D MSRB3 DPP4 KCNV2 PSCA PLAG1 EPHX2 FAM53A ACTA1 COL5A2 AMHR2 UNC5C ACKR1 RCVRN ITPRIP LOX TOGARAM2 TTYH1 GPRC5B GNGT2 NOTCH2 IL11RA SCN1B ARL15 RAB31 SLC8B1 MAP3K15 SHD SBK3 C8orf58 HSPA4L BHLHE22 PLCG2 AKR1B10 LYPD2 BMPER ZNF385B PADI2 DAPK2 ELSPBP1 GCNT4 TRPV6 PTPRZ1 OPRK1 TNC TRIM33 DBH MN1 ROBO4 DSCAM OSBPL5 CACNA1G C11orf71 ATP8A2 BAHCC1 IMPG1 LGI2 IGF2 NEDD9 EPDR1 SLC5A11 AK5 UPK3B BEGAIN GALC CABP5 HEG1 PTPN9 C10orf95 GAL3ST4 SLC40A1 RALBP1 SLIT3 HTR3A ESPN GRAMD2B AQP3 FAM135B RNF112 ITGA9 STK32B TNNC1 CD82 DOCK8 ST6GALNAC3 RARB FBN3 SNAP91 PLXNA2 PIK3AP1 GPX3 CD52 LHFPL6 LMO3 DOC2B SYNPO GSTA4 HS3ST3A1 GPR132 DLGAP2 SYTL4 SSC4D MACROD1 ITGA8 SLIT2 EIF3CL SPARC IL32 SEZ6L PLAC1 SLC1A1 HLA-E CYB561 ZMYND10 SLC2A5 TMSB15A RPL17-C18orf32 HIVEP3 INSIG1 ANO4 RNF5 KCTD17 FOXO4 NR2E3 ARHGAP26 TLR5 SPRY4 SLC44A3 NEK11 KIAA1217 ASCL5 IL13RA1 TIMP3 NOXO1 KCNAB3 SOX15 BATF2 CNRIP1 ALDOC PRSS12 LRRTM2 GUCA1A ALK ZNF185 IFITM10 CA4 TNR PDE6H THRSP MYO5B TESC ARL4C ADGRF5 NXNL1 THBS4 NXPH3 RAB30 CUL4A RSPO1 SYNE3 FAM241A UNC5B BTBD17 PKP2 PPARGC1A PPP1R14A PRR35 ARID5A BHLHE40 GMNC TRPM1 SNAP23 SLC6A18 FOXD4L6 NEDD4L SPATA18 VCAN EGR1 PPP4R4 F10 PDE2A CDH15 CPAMD8 KIAA1755 ACHE SMOC1 CLCN5 VAMP7 MAPT GNGT1 ACOT11 RIMBP3 BAG3 FLRT2 LRIT1 ESYT3 PPM1J TNNI1 GNG8 C11orf96 CDH20 KCNS2 SULT1A1 LRRC8B TDRD7 TMEM130 NEFL CACNA1E SLC25A43 DLL1 MYZAP VIPR1 NPTX1 PRKCE ALPL PRPH2 FLNB PIR UBE2QL1 VXN MYO1D KLF2 DAB1 COL5A3 KCNA4 RBM47 MDGA1 NRP2 TMEM178A CELF4 APOL2 C7orf33 CD70 CAST GMFB UNC13D EDA2R SHF FSTL1 GMPR TBCD GREB1 FYCO1 TCEA3 RXRG ELF3 EMILIN3 ARHGEF28 TMEM101 RGS9 CSF2RA MAP1LC3A LPL PLIN4 CDS1 SNPH MTTP NIPAL2 TMEM170A ACOX2 HTATIP2 ADAMTS17 OPRL1 RPL3L PCDH8 LOXL1 ST8SIA5 GDF15 HMGB2 OPN1MW2 CPNE6 CADM3 WNT10A PARD3B TTC39B FBXO32 PGA5 BST2 SEC14L5 GPT SLC28A3 PLPP7 TMEM200A FOXQ1 ANXA3 SOX13 RFTN1 PNMT CDH11 KPNA3 KLF11 GFRA1 ROBO3 SOCS1 PARVA TXN2 TREM2 GPR26 RIMBP3B ARL4D GRIA1 CD19 RGL1 SH3BGRL TMEM184A WHRN FRMPD1 HKDC1 ACVRL1 S100A13 ASTN1 P2RX6 ACTL8 THPO RHOU CDC14B RP1 RBM20 CKM AQP1 CDH24 GRIN2C F2RL1 PLCD4 TMPRSS9 PSD4 CLDN5 PAN2 FRMD3 TINCR CA7 CCL26 CACNA1S IGFBP5 NPB RNF41 RAD9B TMEM161A PDE6C SECTM1 ROM1 VTN GRHL3 RPUSD3 ATP1B1 ARSD ADAM19 SGPP2 BDKRB2 BARHL2 CTNNA2 MYT1 PLCH1 GATA6 TEC LAMC3 GUCA1C PCP2 NR3C2 CCNE2 GPR37L1 GOLGA6L10 CCM2 S1PR3 DNAI3 GRAMD1B TTC39A KLF7 FBXL8 CNGB1 MSX2 PPP1R27 FXYD6 MYH11 RYR2 RHOB GRM4 DDIT4L DMGDH PDGFC NES TESMIN NKPD1 EPAS1 CDCA2 PALM2AKAP2 SEMA6B NPNT PRRG4 TSC22D3 CCDC85A SYT17 RGS5 MUC20 GPR146 CDHR1 E2F7 MEGF11 KCNH1 S100A16 SLC39A8 GYG1 KLF14 RASD1 CHST11 PLXNA4 HRH1 KIFC2 ZNF20 ZNF750 GALNT4 MYH14 FGF17 TGFBI LTBP2 RTN4RL2 GALNT16 FAM117A MPP2 B3GALT4 ESRRB CITED4 RIN2 SULF2 EFNB2 SDSL FLT3 SMCO4 ABCA12 ANKRD33 TRPM2 CRACDL CAMK2N1 EFNA1 COL1A1 PYGL STBD1 CDKN1A ABLIM2 SSX4 NEGR1 NMNAT2 KCNH4 ARR3 GNA12 ENTPD8 ENG BAALC A4GALT CCDC33 GPR68 PRH1 FKBP1B LRRC55 VN1R1 PODN CACNA2D1 ABCG1 MESP2 CCDC169-SOHLH2 SPON2 SMC2 SIAH2 TXNIP RAB41 GRK5 RBPMS2 C18orf32 OPN1LW STX7 GNAT1 SALL3 LRATD1 TBXAS1 MYH7B TTC5 SLC22A31 MVP SNX32 IL22RA1 SOX9 SLA DRD2 PRCD GRK1 ZNF559-ZNF177 TWF1 SLC35E2B EVPLL LGR6 COX6C DCAF16 DOCK11 CHRNA3 AIFM3 UHRF1 CAV3 ADAT3 SAG OLAH MXRA5 PLD4 ITGA6 KCNC2 SPHK1 GGT1 SNAI2 ZBTB38 NRN1L ABI2 BLCAP RAB33A VSTM2L GNLY ADGRL3 SNX29 CHLSN GCOM1 LDLRAP1 SORCS1 LYN ARHGAP4 ZEB2 RAB37 HTR1A MAST2 GALNT9 MAP7 TMEM132D ALDH9A1 IFI6 SAXO2 RBP4 MICAL2 GPR61 DRAXIN RNF183 CAMKV GGT5 PHYHIP
Column: MOL2-14-329-s002.xlsx-shUHRF1_vs_shCTL_829_Signific-Total_differentially_expressed_genes
Caption: analysis allowed us to identify total 829 differentially expressed genes in UHRF1‐knockdown cells (Table **S2**)  Table S2. List of differentially expressed genes in shUHRF1 Y79 cells  Click here for additional data file

Genes (12): MAPT SAG GPX3 LOXL1 MSRB3 HTATIP2 TMEM161A NOXO1 TXNIP TXN2 ATP1B1 GSTA4
Column: MOL2-14-329-s002.xlsx-Redox-related_genes-Redox-related_genes

Genes (21): SAG RXRG ROM1 GNAT2 GRK1 OPN1MW2 IMPG1 GUCA1A GNGT1 GNAT1 GUCA1B NR2E3 ARR3 PDE6H CNGB1 PDE6C RCVRN OPN1LW PRPH2 GNGT2 GUCA1C
Column: MOL2-14-329-s002.xlsx-Photoreceptor-related_genes-Photoreceptor-related_genes

Paper: PMC6998393
